Paper: PMC5955110
Gene lists read by software from the paper's tables and supplementary files (Rummagene). Names were converted to human gene symbols, whatever the organism studied; row order is not kept.

Column: oncotarget-09-23543-s002.xlsx-miR-126_cell_adhesion-Gene_Symbol
Caption: related biases. Successively, we performed a Gene Ontology analysis on the correlated coding genes (**Supplementary File**)
Genes (19): PCDH18, C7, GYPC, ICAM2, DLK2, CD36, DIRAS3, CD34, MFAP4, CD93, LAMA3, ARAP3, PCOLCE2, P3H2, RASD1, FBLN1, C6, COL4A2, COL15A1

Column: oncotarget-09-23543-s002.xlsx-miR-218_cell_adhesion-Gene_Symbol
Caption: related biases. Successively, we performed a Gene Ontology analysis on the correlated coding genes (**Supplementary File**)
Genes (41): DIRAS3, LAMB1, COL4A6, CD34, PCDH18, SCARB2, LAMA3, HSPG2, CD36, LAMB3, ARAP3, ITGA3, P3H2, CTNNAL1, SUSD6, C7, GYPC, DLL1, ICAM2, FBLN1, PCDHB4, LAMA2, CD93, CCDC80, C6, COL15A1, FBLN2, DLK2, CUBN, MFAP4, GEM, JAG1, TNS2, SRPX, FCGBP, NLGN4X, COL6A2, LAMC3, ANGPTL2, ITGBL1, COL17A1

Column: oncotarget-09-23543-s002.xlsx-miR126mitoticSpindleCheckpoint-Gene_Symbol
Caption: related biases. Successively, we performed a Gene Ontology analysis on the correlated coding genes (**Supplementary File**)
Genes (5): BUB1, BUB1B, CENPF, PLK1, TTK
